Paper: PMC13707380
Source: Rummagene, which extracts columns of genes from supplementary tables. Genes are given as human symbols even where the study used another organism, and not in the table's order.

Column: elife-110038-supp3.docx-0-BATF
Genes (26): JUND SPI1 GTF2B TCF3 FOS RELA TAL1 PRDM1 MAFF STAT1 BCL11A JUN TCF12 NFIC MYB CEBPB IKZF1 MEF2A BHLHE40 PAX5 ZNF384 TEAD4 STAT3 NFE2 ETS1 FOXM1
